Paper: PMC13681774
Source: Rummagene, which extracts columns of genes from supplementary tables. Genes are given as human symbols even where the study used another organism, and not in the table's order.

Column: v1.xml-Table_1-Gene
Genes (11): CCL2 GAPDH GPX1 GPX4 ICAM1 IL6 IL6R PRDX1 PRDX2 SOD1 TXN
